Paper: PMC11947995
Source: Rummagene, which extracts columns of genes from supplementary tables. Genes are given as human symbols even where the study used another organism, and not in the table's order.

Column: ADVS-12-2408845-s002.docx-1-Gene
Genes (5): METTL3 SLC7A11 ALKBH5 FTO ACSL4

Column: ADVS-12-2408845-s001.xlsx-Sheet1-Unnamed_2; ADVS-12-2408845-s001.xlsx-Sheet2-Unnamed_2
Genes (17): PABPC1 MBNL1 RBMY1A1 SRSF9 RBFOX1 ELAVL1 RBM4 SNRPA NONO EIF4B FUS SRSF1 KHSRP KHDRBS3 YTHDC1 ACO1 SRSF10
